Gene lists read by software from the paper's tables and supplementary files (Rummagene). Names were converted to human gene symbols, whatever the organism studied; row order is not kept.

Genes (5): GUCY1A2 RGMA TRMU WFDC1 ZBTB20
Column: 41598_2024_Article_61218.nxml-Table_2-Nearest_gene; 41598_2024_61218_MOESM2_ESM.xlsx-SNP_Annotations-Nearest_Gene_s

Genes (6): ADAMTS14 HKDC1 KAZN MSI2 TCF7L2 WLS
Column: 41598_2024_Article_61218.nxml-Table_3-Mapped_gene

Genes (47): ADAMTS14 C10orf90 C17orf67 CDKL3 COL24A1 DLC1 DLGAP1 DSCAM FHOD3 FNDC3A GLIS3 GUCY1A1 HDAC9 HGF HSPA12B KALRN KAZN KIAA1217 KLHL1 KSR2 LGR4 LPP LVRN MSI2 MYT1L NCKAP5 NFIA NHSL1 NMNAT2 NPAS3 PTPRG RNASET2 SDK1 SHISAL1 SLC28A3 SLC35D4 SLIT2 SMAD9 SORL1 SPATA6 STK32C SVEP1 TBCD TGFB1 TOPORS UBTD1 VGLL4
Column: 41598_2024_61218_MOESM5_ESM.xlsx-Gestational_Length-From_GWAS_catalog_EFO_0003917

Genes (16): ADRA1D CCHCR1 ERP44 F10 FGF14 INVS ITPR2 LHFPL6 LZTS1 MCM8 MYCBP2 RUNX1 WLS WNT3A WWTR1 ZNF831
Column: 41598_2024_61218_MOESM5_ESM.xlsx-Preeclampsia-From_GWAS_catalog_EFO_0000668

Genes (8): ARAP1 CDKAL1 HKDC1 IGF2BP2 IL15RA PPM1K SLITRK6 TCF7L2
Column: 41598_2024_61218_MOESM5_ESM.xlsx-GDM-From_GWAS_catalog_EFO_0004593

Paper: PMC11076516
